Paper: PMC8214296
Gene lists read by software from the paper's tables and supplementary files (Rummagene). Names were converted to human gene symbols, whatever the organism studied; row order is not kept.

Column: 13567_2021_Article_958.nxml--Item
Caption: Ileum cytokine concentrations are presented in Table **3**  Ileal cytokine concentrations in non-infected pigs (NC), Lawsonia intracellularis inoculated pigs (PC), and vaccinated Lawsonia intracellularis inoculated pigs (VAC)NCIL-1αIL-1βIL-1raIL-2IL-4IL-6IL-8IL-10IL-12IL-18
Genes (6): IL10 IL18 IL1RN IL2 IL4 IL6
